Paper: PMC7925839
Source: Rummagene, which extracts columns of genes from supplementary tables. Genes are given as human symbols even where the study used another organism, and not in the table's order.

Column: Table_1.DOCX-0-Nearby_Gene
Caption: SNP. A list of the information of SNPs in this study was provided in **Supplementary Table 1**  Click here for additional data file
Genes (12): C2CD4B, CDKAL1, CDKN2B, DUSP9, GLIS3, GRK5, KCNQ1, PSMD6, PTPRD, RASGRP1, SPRY2, ZFAND3
